Paper: PMC7390923
Gene lists read by software from the paper's tables and supplementary files (Rummagene). Names were converted to human gene symbols, whatever the organism studied; row order is not kept.

Column: fimmu-11-01693.nxml--Ensembl_gene_ID
Caption: D(N)6 primers. The Primer Express software, version 2.0 (Applied Biosystems, Foster City, CA, USA) (**Table 1**)  Primer sequences used for RT-qPCR experimentsENSG00000102575ENSG00000206439ENSG00000111956ENSG00000124813ENSG00000162551ENSG00000196104ENSG00000137462ENSG00000136869ENSG00000106927
Genes (7): ACP5, ALPL, AMBP, RUNX2, SPOCK3, TLR2, TLR4
